Gene lists read by software from the paper's tables and supplementary files (Rummagene). Names were converted to human gene symbols, whatever the organism studied; row order is not kept.

Genes (2187): NCOA7, SH2D3C, CTTN, TBX6, CENPP, SULF2, STK16, TMCO1, CAMK2B, WASL, PIPOX, MAP3K3, GNA12, RNF19A, NEUROG3, TPP2, RNF186, CRADD, KAZN, KCNA3, FAM107B, RLF, CLEC1A, SH3GLB1, VAMP4, CALM3, ZCCHC2, CALCOCO1, MYH9, KIAA0232, NPL, DOCK9, ADAT2, CD4, SLC4A1AP, UBASH3B, PRR5L, ERCC6, PDE7A, CHORDC1, JAKMIP1, SNTB1, ANKRD11, STN1, MAP2K6, ACOT7, MCM9, BASP1, PIM3, UVRAG, CACYBP, WDR31, ATP6V1G3, NEK6, EHD2, KCTD11, OST4, CREB1, SSTR1, SERBP1, DGKZ, IKZF1, ARMC7, SRL, STK39, DARS1, ZNF384, PABPC4, PPP1R15B, MYBPC1, SGMS1, GALNT10, ELF4, PRDM11, ZMYM6, FNBP1, CERS2, OTULINL, QTMAN, ADAT1, CRTAM, PTPN22, PDGFB, THEM6, DIP2A, DIO2, NDP, SYT12, API5, MVB12B, ARHGEF12, MAP2K5, PLIN1, TSPAN18, SCP2, SYNRG, ZNF512, SLC9A1, NOS3, CHD3, SMCO1, KLHDC2, JUND, TNIP3, SMIM30, TACC2, DNAJB1, MKNK2, NBAS, HSPB9, IPO7, GPATCH4, PTCH1, PCOLCE, GTPBP3, DCAF11, RPL5, MBNL1, LHX6, TMCO5A, LAMA5, ABCC3, CD82, GNG2, CUL2, DUSP23, CD2, UFL1, E2F7, NAIF1, KLHDC4, S100A11, C22orf15, TRPC4AP, PAXBP1, HSD17B12, BMF, SDE2, IL23R, SIK3, DIO3, PLA2G3, GRAP2, LAD1, SLC1A2, KPNA3, RIPK1, NOL10, GKN2, CASS4, SCAF8, SCML4, H1-2, DDX47, MOB3A, EIF4A2, CASP6, IL17C, AGTPBP1, CA5B, TIMM10, ZNF831, DRC2, MAP2K3, ADAMTSL4, TRPM6, ASB10, GZMM, FCHSD2, RAF1, KDM5B, CD8A, IL2, TXNRD2, JDP2, CREBRF, MACROH2A2, ANTXR2, FOXB1, SPATA2L, ATP8A2, RBL1, JAK1, TRAT1, WDR70, EFCAB11, DYRK2, TTC39C, SREK1IP1, EFNA5, SBF1, UBXN4, DCTN5, DNAJC16, RAB11FIP4, TXLNB, CSRNP1, SNX30, TRIO, XIRP1, LFNG, MPHOSPH10, LRCH1, NABP2, FILIP1, SNX7, RPS24, IRAG2, CLEC1B, DAPK2, CDKN2D, KSR1, MBP, STK26, CCDC190, ELP3, IFFO2, TTC22, RAB20, D2HGDH, CEP120, PRKAG2, PCNX1, RHOF, MITF, COX7A2, E2F4, B4GALT1, FAM110A, SPINK1, TOX, CCR5, IQGAP2, UTP25, UBB, PLXDC2, SERPINE1, SPIRE2, PKDCC, LYL1, ATXN7L2, PFDN1, SLC39A13, DGUOK, AGPAT4, CDH23, ST3GAL6, STRN4, SUSD6, ZNF22, WIZ, CCN4, PELI1, GBE1, SAE1, HS3ST3B1, HTR4, FOXP4, MFSD11, GMFG, CFDP1, PIKFYVE, PTP4A2, ATP8B4, FAM171A2, UBE2E2, TMEM71, NEB, TEF, ZFP64, PSMB2, ZPBP2, LAS1L, F2RL1, SLC38A2, NCOA2, IFRD2, UBE2D3, UBALD2, RFX7, TENT5C, ADAMTS15, SULT1B1, KLF9, NEK7, EPS15L1, TMEM131, IGSF6, C19orf53, RPS16, METRNL, PPM1H, RCBTB2, THEMIS, TRIB3, RASSF5, MICU1, BIRC6, TRIB2, COPS4, PTPRK, FBXL14, WDR24, CATSPER4, PSTPIP1, RSBN1L, NGEF, SLA, SPAG9, P2RX4, MAF, CEP85L, ARPC2, KLHDC7B, IL21R, SREBF2, PEX14, DUSP5, FNIP2, LAT, RBCK1, FLT3LG, MSN, KDM2B, SNX29, KLF14, EEFSEC, SIGIRR, ELAPOR1, SMAD7, C2CD3, BABAM2, CDC25B, BCL6, TRIM69, SCUBE1, DDX23, FOXN3, OTULIN, RORA, ZC3H6, TBCD, IVNS1ABP, MDN1, BMERB1, BTG2, SLC25A45, CEMIP2, C2orf42, SVIP, SLC30A4, MDC1, SFSWAP, SETBP1, SH2B3, NEDD9, ISG20, GADD45G, RAB5B, KMT5B, UBALD1, TDP2, RUNX2, SH3RF2, CPEB4, RNASE13, WWOX, RIMS4, IER5, EGR2, ANO10, RBMS1, RPTOR, ZNF362, PPP2R5C, REEP5, STAMBPL1, LPAR3, TOX2, SWAP70, SDK2, CCDC9B, ABHD17C, RB1, ANKRD28, SYF2, UBXN11, RAPGEF1, BSPRY, GMFB, BANP, PLAU, UTP11, PRKCE, UBD, MADD, ADARB1, SUSD1, BATF3, CA4, PPFIA2, LRRC8B, ODAD1, PNRC1, AKAP11, IRF2, RGS14, S100A6, CGREF1, E2F2, EMP1, ZC3HAV1, TCF3, CCDC88C, APLF, MIS18BP1, CMAS, SAMD3, CEP135, WNK1, CYP2E1, PHLDA1, CCR3, YES1, TBC1D1, NIF3L1, FOSL1, RNF39, POU2F2, CBFA2T3, VIM, SLC25A53, TPM1, ASB9, UGCG, PRKCA, CGAS, BTBD19, TTYH3, DIP2C, ST3GAL4, NUP210, NQO2, CD86, NIBAN3, STIM1, ARHGAP15, PRELID3B, FARS2, RBM47, PPP2R5B, RALGAPB, PATL2, UBASH3A, POLM, LRP8, ETFBKMT, LCP1, PGAM5, GALNT18, MBLAC1, C6orf118, TAS2R60, RHOU, ANXA1, HDC, KIF21A, MAP3K5, ECE1, SERPINI1, NPBWR1, VAV3, ZMYND10, SLCO4A1, SLC24A2, NR2E3, FANCA, PRAG1, ABCG1, ALG5, TAB3, COL23A1, TRPM2, RBMX2, ZNRF1, SLC39A11, SETX, ERCC1, CHIC2, NCALD, GNB2, PRUNE2, TAGLN2, GALNT6, PTPRE, TMC8, RAB11FIP1, RPAP2, TMTC4, LSM11, TNIP1, KRTAP16-1, NRP1, SKIL, TNFAIP3, ATP9A, TSTD1, HCLS1, SOX10, CAPG, SELPLG, NOTCH1, IFT80, FURIN, CXCR4, PSMD12, KCNRG, SKAP1, DHRS13, SCRIB, CHRM3, UCK2, ZBTB16, SPAG1, FBXW7, KBTBD6, CSDE1, HAS1, SIPA1, FGFBP1, AQP9, VANGL1, IL20RA, PSMD3, HERPUD1, NAV2, UTP3, ZBTB40, IER2, PKN2, TAFA1, SMARCD1, CREM, CHMP4B, MBNL2, CARD11, RXRA, ARL6IP1, ADORA2A, CDC14A, PDGFD, HYCC1, MAPK6, OSTF1, NKG7, KIFC3, ARFGAP1, VCL, SLC17A6, ETV3, GIMAP4, CD72, GSE1, MRPS27, EDEM3, MAST4, TMEM273, C3orf62, PLCG1, HECTD2, RORC, CAP2, GPR107, SUN3, RAB25, PRPSAP1, SUCO, IL36R, REXO1, XRN1, C7orf57, SCYL1, LNPEP, TBP, HDAC7, NLRC3, STAT4, LTA, SPTY2D1, TMEM204, YOD1, PTMA, SELP, INSIG1, GOSR1, MALT1, TMED2, PTPRJ, RAC2, MRPS18A, CD69, SUDS3, CMKLR1, IL7R, PHF12, CALHM3, ANKEF1, SLC7A1, ARID2, ST3GAL5, HPCAL4, DCAF1, SRSF1, SRD5A3, EHD1, AKNA, CCDC73, SKI, MCM4, PECAM1, SCAI, TGFBR2, SRGN, SEH1L, RNF144A, FAXDC2, LYSMD3, LCP2, WDFY1, CXCR3, RNF149, FASLG, TOMM20, GEM, PBXIP1, CTIF, IL2RB, NAA40, BEGAIN, ZMIZ1, NR5A2, ETV6, CRYBG1, TAF10, CNOT6L, WNT10A, TFAP2E, MAML2, SNX9, FYB1, COLQ, NINJ2, IL17A, HEPHL1, PTGER2, MMP9, NABP1, CNPY1, ADCY7, POMP, CLIC3, FAS, CTSB, RERE, DYM, DNAH17, DNM3, IRF2BPL, ATXN7L1, ANO8, ACOD1, SRC, LIF, GLRX, TNFSF15, MND1, REL, SLC39A10, P2RY2, CAB39, ITK, TBC1D16, SOCS3, GNE, ADAM8, CEBPB, FOXO3, GRAMD1B, PARP11, RAPGEF2, GIMAP8, SLC9B1, PARP8, IL18RAP, MED7, MYO1D, TIMM21, LDLR, FANCC, SUSD3, CORO1C, SLPI, TAF3, ZRANB2, FKBP11, LDHA, PHF13, KDM2A, ACTB, MRPS31, VPS26C, CAPZB, TTC14, GPR174, AFF4, POC1B, JADE2, CLPB, SYT6, SEPTIN6, CHD5, PDE4B, IL17F, TIPIN, TBKBP1, ZZEF1, CDK6, SNAP25, DUSP7, SAMSN1, GSN, VTCN1, TBC1D10A, LRRC63, CD83, HIKESHI, AHSG, TXNIP, KIF3B, EVL, LAG3, B4GALT6, EED, VWA3A, PODNL1, ARHGEF28, ATP2B1, VDAC2, IL15RA, PSMA1, STK17B, AOPEP, PPM1M, UBAC2, SND1, FAR2, TOP6BL, APBB2, BARD1, SYNE3, MSRA, NECAP2, XPNPEP1, DENND4C, POLQ, PPCDC, NTF4, PMEPA1, BCL2L1, CNIH3, EIF4E3, SPATA2, TTC21A, CYB5R4, TNKS2, TMEM163, RPL27, CD44, MORC1, PSMD4, IL2RA, RMI1, ITGBL1, EIF3F, LIPM, TAB1, VXN, KBTBD7, KCTD21, SPRY4, ZFP36, TLE3, ITPKB, AP1G1, YIF1B, EPS8L3, LCK, QRSL1, SASH3, PRKAR1A, FUS, SEMA4D, TBC1D19, CD53, TGIF1, ATF6, N4BP3, BICDL1, FGF6, CDK5, PRDM4, GOLGA7, EXT1, ATG16L2, VSIR, CCDC71L, UXS1, PTPRCAP, ELK4, CD6, TBC1D2B, NIBAN2, KRAS, RAB27A, ATP6V0A1, PKIA, C5, DOCK2, MARK2, IFNG, RAP1A, ITGB7, SPSB1, FGR, HNRNPL, DPM2, AEBP2, RCSD1, SNTB2, ARL6IP6, PPFIBP2, F2RL2, PXN, PDLIM1, SNRPA1, MPPED1, AKIRIN2, PKD2, AXDND1, GPR171, VANGL2, EPB41, USP6NL, TRPS1, LGALS1, EGR1, GYPC, LIN54, CCDC107, U2SURP, UBQLN1, MGAT5, LRRFIP1, MMP27, KRT71, PLEC, HIVEP3, WDR25, SIKE1, TPRG1, NCOA3, GPR68, TM9SF3, PRDM16, TMEM214, NLN, S100A4, KLF10, PGLYRP2, MRPL45, NFKB2, TOR1A, TGFB1, DENND5A, IL18, PTEN, NDUFA5, MAPK14, PIK3R1, SAXO6, FAM133B, EHD4, ATP5MJ, CDCP1, SMG7, GLRX5, RBM43, ZBTB7B, IL21, CLEC16A, SPTLC1, TEX48, SORL1, TSC1, SEMA7A, SLC2A1, LZTR1, NCK2, SPATA3, PEX5L, GRK6, GPR63, S1PR4, SAMHD1, TTC13, MAGIX, VPS8, NSMCE2, CBLB, IL10RA, VPS37B, PPTC7, ARL8B, VSIG4, GORASP2, CMTM7, ARHGAP18, DTHD1, PMAIP1, YTHDF2, TNFSF8, CST7, TRAPPC3, TTC39B, SSBP4, SEC22B, SPRY1, LGALS3, PICALM, B3GALT5, IL33, SGK1, SLC34A3, MAN2A1, RMND5B, JAK2, NSUN4, GABARAPL1, C1QTNF6, ESM1, ZC3H4, IL10, RETREG2, FOXJ3, HIVEP1, TBL1XR1, SCN4A, CACNA1C, XYLT1, PIP4K2A, SCAMP5, CLTC, SIGLEC1, IRF9, RASGEF1B, ERBIN, PIK3CG, ACTN4, GPM6B, STAT1, ZNF639, DNPEP, GLB1, C9orf72, DENND4A, RAMP1, EXOC2, IST1, RAPGEF5, HSP90B1, ERMP1, NUDT9, AIM2, AP1M1, DLG4, RRAS2, PPA2, TBC1D14, ZNF367, KLF6, PTPN6, IL7, DRD3, SFR1, APBA3, MTF2, ST8SIA6, CHSY1, S1PR1, C2CD5, CDK9, DOK2, CHCHD7, IL16, RBM25, MKLN1, SOAT2, OIT3, GAS7, MCU, SH3BP5, HPCA, SLCO3A1, GARNL3, LAX1, UTRN, NUP153, GRHL2, DUSP4, MYLK, ELMO2, PIGO, LRRC8C, DUSP2, ZFPM1, ARID1A, IQSEC1, SHISAL2A, TSC2, KREMEN2, SVIL, ATXN1, PTPN1, SMNDC1, MARCHF6, SHC4, TOR2A, CLIC4, KLHL6, PTPRS, USP1, NDUFAF1, FBXO11, AP3M2, CXCL17, MICALL1, YAE1, DCAF10, OTUD5, FOXO1, RNLS, CYTIP, SESN2, SEPTIN9, NFKBIA, TIPE2, MEI1, TYMP, EIF5B, BBS12, LASP1, GASK1A, DAB2IP, RAP1GAP2, CCSER2, ZBTB46, TBC1D5, DNAJB14, JADE1, PTK6, GPAT3, AUH, FCHO1, CCR2, TNS4, CSK, STAG1, RRAGC, TPST2, CELSR3, HSD17B8, FNDC11, LSG1, SYNE2, MTHFD1L, DEF6, PCBP1, YLPM1, MAN1A1, MC3R, TUBB1, GTF2I, FYN, DOP1A, TNFRSF8, TOB2, PRDM2, SLA2, SLFN14, STX18, SMCO4, ATR, AP5B1, RNF19B, NSMCE4A, PANX1, EXOC4, PRCC, MICAL2, LRRC47, ESR1, COQ2, KRI1, IL12RB1, MRPS18C, MED23, ZNRF3, CMC1, LIPC, ZNF24, FLI1, TRPM1, KIFBP, DRC11, MORF4L1, STK24, INO80D, ARMC1, CYSRT1, CD247, BCO1, FERMT3, EGLN3, CTDSP1, NLRC5, CIZ1, ZNF276, CALM2, PACS1, F2R, UGP2, ITGA6, XBP1, PLCB4, NUGGC, RASA3, CABIN1, NCKAP5, GNPTAB, VWA8, IL4R, LRIG1, XPO6, ZNF260, CXCL9, MICAL1, ZNF800, HIPK1, AHI1, PIGV, CDC50A, IRF2BP2, SMC5, FMNL3, SLC12A3, CAPN2, TNFSF12, CDC6, TNFSF10, CAMK1D, RPS20, PDLIM2, AKR1A1, SMIM20, PGBD1, KIF21B, PDE4D, HS6ST1, KCNMB1, INTS1, TMEM170B, SSBP1, IPCEF1, FILIP1L, DHX9, GCK, BRME1, ZRSR2, F13A1, SLC4A10, HNRNPF, ARPC5L, CIAO3, GSAP, TGFBR3, BCL2L14, ELOVL6, FBXW11, HERPUD2, G0S2, VAMP1, TLE4, AP5M1, POP1, BAZ1B, SEPTIN1, CAP1, ING5, HOXD3, NOP56, TNFRSF17, KRT2, SERPINB7, ACSBG1, VSTM5, NR4A3, HNRNPU, SLC35A2, TUBA8, BCL11B, TESK1, FYCO1, ARAP2, SLC38A1, PKN1, FABP5, EMC7, NUCB2, CD34, RHOH, FAM181B, CDCA7, ITGAL, FMNL2, MGAM, ITGAE, DNMT1, AAGAB, ADAP1, TRAP1, NEMP2, ANKRD46, SLC35B3, OGFOD2, ANKS4B, SPRED2, ETV5, SESN3, CDK5RAP3, PPP1R8, SLC25A5, SMG6, CUX2, PLEKHA2, RASSF2, RMC1, MRTFA, TRIM8, MTSS1, KCNA2, HBS1L, FAM241A, TMEM109, ZFAND5, TRAF2, DAD1, DENND6B, SDF4, SLC39A3, ADD3, CNDP2, PDE8A, RPS27L, DLG5, NDUFAB1, DBNDD1, GNAI3, MRPL16, NT5E, RUNX3, KY, CYRIB, NFKBIL1, NRG4, MNT, STAP1, RAD51B, RFTN1, MOB4, CIPC, NAA15, CASK, CDYL2, RGS9, IL12RB2, MAGOHB, DDX20, ZNF706, GSPT1, DIXDC1, CD40LG, ARL4C, KMT2E, TEDC1, NUCB1, MED12L, ADAMTS1, CUBN, PIK3R5, TIPARP, TRAK2, PEDS1, ARMC2, ZSWIM4, PACSIN2, RET, MRPL24, AJUBA, CCDC51, BCL2, AGAP2, EZR, CAPS2, ARRDC3, CD276, BCAT1, CHLSN, RBPJ, LRRD1, WDR26, GLIPR2, GLB1L3, FKBP5, ZC3H12A, ATG7, GID4, ABR, SNX18, SV2C, TSPAN13, USP31, HEG1, OGA, COX10, PLXNA2, ZBP1, SEPTIN11, TMEM121, LPIN1, SLITRK3, TCF4, STAT3, KCTD15, ARHGAP21, MAJIN, AHNAK, EPB41L4A, VPS72, PXK, WARS2, USP36, VAV1, GZMK, RNASE4, TMEM200A, MSI2, MRPL39, TLN1, TNIP2, EPN1, SYNE1, TCEAL8, LEO1, FAM53B, ADPRS, SPAG8, PAFAH2, AUTS2, PRKAB1, ZNF296, FAIM, ACTR3, SBK1, CCR7, PTK2, RPS6KA5, EIF2B5, NFE2L2, OSBPL8, SLC4A8, ARMH3, AAAS, SIPA1L2, TNFRSF11B, TTLL11, SMIM13, BTG1, FAN1, DPEP2NB, TCF7, GPR65, ARID1B, ABCB9, TOX4, DEDD2, INO80, PTPN2, IKZF5, EDARADD, OCIAD2, GJD4, SLC17A8, SSBP2, SLC7A5, GRM6, MGAT1, NDFIP1, EPS15, WDR81, TRAF1, AGBL2, NHSL1, BCLAF1, ENPEP, MAPKAPK3, CIBAR2, ORAI1, ADARB2, PROZ, JAKMIP2, CCN6, RABGGTA, CALCA, ATF2, GPR18, LMTK2, VTI1A, CD47, AP1S3, NECAP1, NUF2, RBM15, TJP3, VPS13D, ZFP36L1, CSF2, ARHGEF1, MED29, DBH, CD226, KLF2, BEND4, GFI1, HEMK1, LPP, GPR15LG, SMIM14, NIPBL, CDC42SE2, SH3YL1, WSB1, CYLD, RUVBL1, YARS1, NFX1, IKBKE, RSBN1, CCND3, MTPN, SMAD3, NUP54, PRNP, ABLIM1, USP12, MEF2D, PREP, MFNG, ZNF451, ARL6IP5, TPK1, JAZF1, PDE3B, DUSP10, TFAP4, LKAAEAR1, CDYL, NUS1, NUDCD3, C8orf89, BANK1, FAM20A, KLF7, NDRG1, CDK17, CCR9, GMDS, RHOG, MYO1A, AP2S1, CELF2, EML6, NCOR2, CSNK1G2, CACNG4, HARBI1, SMIM35, TNF, ADRB2, BCOR, MATCAP2, CELA1, TNFRSF1A, ZNRF2, SMYD4, PDCD1, CEP95, MUCL3, ATP4B, DIAPH1, HCST, PIK3AP1, OSTN, IL6R, TEAD3, PAX8, COTL1, MXI1, WDR45, JARID2, LMNB1, MAFF, BCAS1, RCAN3, RAP2B, TESC, PCBP2, CCT7, MDFIC, STX11, RGS10, RBSN, MAPK11, SH3KBP1, EIF5, SNRNP70, TRIB1, TIMD4, RELT, ATAD1, DPY19L4, TRABD, RPL26, HAVCR2, RNPS1, OTUD7A, PDPN, IFNGR2, GSX2, HRH2, VNN1, CWC25, BIRC3, LGALS8, PPP1R14C, L3MBTL3, ULK2, NFATC2, DDHD1, RARA, LTBP2, CD96, PPP1R9B, SLC20A1, UNC80, IGSF23, APLP2, ORC1, INSM2, KCNJ8, EIF1B, SCIMP, MAPK1, ANKRD44, EDEM1, MAX, FRMD4B, HOOK2, SLAMF7, TMEM154, ST3GAL1, TNFRSF1B, MFHAS1, METTL5, SYTL2, RIC8B, MLLT10, UCKL1, OR2I1, ABI3, POLR3B, PIK3CD, NUFIP2, CLINT1, CALCB, TNFAIP8, INPP5D, SELL, IFITM10, JUNB, ANXA2, CITED2, DUSP16, ICA1L, CD2BP2, INPP4B, CHST11, HECTD1, RAB6A, RFX8, C10orf62, UPK3A, RGL4, PLXDC1, FBXO32, ATF7IP, C21orf91, SLC24A5, UCHL5, MYNN, MAML3, COBLL1, FAM13B, ANKLE2, LBR, SYN1, FGGY, TGFBR3L, CCDC6, MSMO1, RCOR1, SUOX, TBC1D4, KCNH5, TNPO1, SERTAD2, NOP14, TMEM229B, FHDC1, OVOL2, NCLN, TTPA, FAF1, HNRNPA3, FHIT, RAB8B, VOPP1, PEX1, GREM2, ACTR10, BACH2, DRGX, ZFYVE28, SLX4, LEF1, SAG, HIPK2, TANK, LAMA3, RPL3, FAM240A, TSPAN32, TMTC3, VASP, ZDHHC21, PRDM1, ST6GAL1, DENND2D, ZFP62, GBP5, ARHGAP9, IFNE, ZFP36L2, DUSP6, MEAK7, MYO18A, TRAM1, ARHGEF2, RHBDF2, VRK1, ZBTB8A, RWDD1, VRK2, CNST, RAP1GDS1, LEMD2, COL16A1, MEFV, SMAP2, OVOL1, DDIT4, RBM6, STK40, KDM3A, PPP3CA, NFAT5, TMPRSS13, DNAJC24, RANBP17, DGLUCY, NFKB1, B4GALT5, BTBD9, DNMT3A, ERI1, DLST, CYFIP2, SPATA31H1, SMARCA2, SUPT4H1, ZNF668, CALM1, ITPR1, SEPHS2, KIAA0513, CDR2L, PGK1, ARID5B, PARVG, SCTR, PKM, BCR, RIN3, ARHGAP30, DMWD, GTSF1L, ZBTB38, SIL1, EVI5, EPG5, N4BP1, CIC, TINF2, MMAA, NCBP3, KAT6A, ITPRIPL1, DOCK10, CHD9, SLC9A9, INTS10, MEF2A, ZDHHC14, ASB2, EMB, PRKCB, SLC27A5, CRYBB1, NDUFS7, RAD54L2, BZW1, CTSC, STIM2, KLF13, TOMM22, SP4, ATP8A1, PARK7, TAOK1, TSC22D3, POLR1A, LAPTM5, TESPA1, FBXO4, PDE4A, GUCY2D, USPL1, BFSP1, HBEGF, ZDHHC18, GJA5, GK5, NLE1, RORB, ARRB2, HDAC4, MB21D2, IRS2, HENMT1, HOPX, PCDH1, CHD7, GAS1, TK2, CFLAR, XXYLT1, MRPL34, NPNT, ARHGAP10, NEMF, MEPE, ARID5A, SPTSSB, MCTP2, WDR1, SLC25A39, SNRK, RIMS3, DNAJC5B, S100A10, CZIB, NIBAN1, ING2, PAPOLG, BLMH, WBP4, ARHGAP45, ANKRD6, UACA, PHIP, FRMD8, LRRC31, VCPKMT, TSPOAP1, DENND1B, PRRC2B, TNRC6B, MAZ, MCL1, USP3, SPTBN1, FUT8, HK3, PCNP, DGKD, TMCC3, GET4, COPS3, CPA6, HSD11B1, ZBTB45, SH3BP2, ELMO1, NMNAT2, UQCC6, COPB1, GSR, PSMD1, MTG2, USP48, MRPS6, PTPRB, ALPK2, GNAL, RIGI, NOTO, CD93, FANCD2, UPP1, SFTPD, GGT5, LRP2BP, EIF4ENIF1, NEK4, BHLHE40, ARK2N, IL18R1, H2AZ1, INTS4, WIPF1, KLHL40, RPS6KA1, TIAM1, DUSP1, METTL9, SLC6A6, ICAM1, UST, ARL5B, RAC1, TMEM167B, PPIL4, ARF6, MOGS, MIDN, ACSF3, ZNF148, RASSF10, MAP3K20, MGAT4A, ING3, TFRC, AKIRIN1, KIAA0040, PSPH, CHCHD4, RBM15B, GIGYF2, PCED1B, STX6, SCARA3, PLEKHF1, CPXM2, CIMAP1B, BTLA, BIN2, BNIP1, USF3, EHBP1L1, DCLK1, GPR35, RNF141, PFKFB3, KRR1, E2F3, S100B, PHLPP1, SBNO2, JUN, OR4D11, SOS2, IFNGR1, ZNF827, RMI2, STK10, PLIN2, CHD8, EPHB2, ACOXL, FLNA, UBE2J2, DLGAP1, MYO3B, ZC3H12D, DPYSL2, TMEM74, VSX2, C1orf74, ERLIN2, GPLD1, P2RX6, NHERF1, NFIL3, RASAL3, TFEB, MTAP, AGA, TMEM235, SSH2, HIVEP2, AGO2, ACAP1, CMIP, KCNN3, NTNG2, IGF2R, FOS, EGFLAM, ANKH, PDHX, KANSL1, MAN2C1, HSPB7, RANGAP1, TMEM176B, LRRN4, ZNF575, ELOVL5, AFTPH, FMNL1, VASH1, PXYLP1, DISC1, GPRIN3, GM2A, C16orf54, LDLRAD4, TMPRSS6, NFAM1, STOML1, TNFRSF14, POLG, KCNAB2, CHFR, RANBP2, P2RX7, DNAJC11, IRAK2, BCL2L11, LZTFL1, ATG5, MIDEAS, GABRA4, CYTH4, RNFT2, IL13RA1, MARCHF7, DOCK5, B4GALNT3, TCAF1, AK2, ADAMTS10, RBM39, ITGA4, SLC4A5, EIF1, RIPK2, LMNA, BSN, MACF1, VMP1, TEFM, PTPRC, TFG, P2RY12, SERPING1, REDIC1, PTK2B, AIG1, ETNK1, RAP1B, KAT2B, RTF2, GCLC, ZNF652, LRRC3B, IL13, CENPU, PPP1R16B, HPCAL1, KLHL32, ATP2B4, BCS1L, SOWAHB, DUSP22, RBM12, EOMES, RAP2C, RIMOC1, NPAS4, PRKCQ, LRFN3, GTPBP8, GPR183, KCNN1, CCNG2, MMP19, SPPL3, PLEKHM3, DEFB128, RUNX1, RYR1, CACNA1D, CDKL2, ZBTB12, WASF2, OSBPL3, MRPL40, CSRP1, ANKRD33B, CSGALNACT1, RAB29, ZC3H18, SPSB4, RYR3, KMT5C, MRPS15, VCAM1, DEFB125, CEP85, GLUL, FCRL3, RNF157, PSD4, SLC13A3, ZEB2, TGOLN2, MRPL57, FAM217B, CDX4, ID2, GATA3, RNASE6, APBB1IP, ARHGEF3, IL17RA, DAGLA, TPM3, CAST, GAPT, DCBLD1, TMBIM1, PWWP2B, DNAJC10, NUAK2, ZER1, ZFAT, MRPL1, OR4E2, LDLRAP1, CCNL1, ITM2B, IRF1, DHX33, CISH, DENND4B, IRF4, COPS8, ADGRE5, FAM110C, RGS3, TIGAR, ATP10A, GLTPD2, HSP90AB1, ARF4, SACK1G, SLAMF6, FAM3C, PPP1R12A, TWF1, ANAPC16, STRA6, SYNJ2, RASA2, TACC1, RABGAP1L, ETS1, RAB4A, PRIMA1, TMEM65, SLC11A1, TMC6, RBM20, WDR82, RGS1, LSM14B, CD28, CPSF2, GFRA2, RGCC, ST8SIA4, TSPAN2, SOCS1, TBC1D2, TMEM253, UBR1, HECW2, NBEAL2, MYO9B, MYRFL, ITGB1, PTPN7, TEX2, ARHGAP25, SATB1, LARS1, PREX1, BATF, BCL3, BOK, RBM33, PEBP4, CAVIN2, ATXN2L, CDK5RAP1, CTLA4, TRAF3IP3, KIF1B, LIMD2, LZTS1, ARID3B, COL15A1, GRAMD4, EBAG9, SERPINB5, AKAP13, TMEM164, ARHGAP26, MLLT6, RASGRP1, ANXA6, INPP4A, SFMBT2, ASAP1, ILK, PLTP, EXOSC4
Column: LSA-2021-01075_TableS3.xlsx-Table_S3-hgnc_symbol

Paper: PMC8960437 (part 1 of 2)
